Source: Rummagene, which extracts columns of genes from supplementary tables. Genes are given as human symbols even where the study used another organism, and not in the table's order.

Genes (7): ACKR2, CD1A, CD4, DIO2, DIO3, MAB21L3, SLC25A5
Column: mmc3.xlsx-sample_metadata-Andy_ID
Caption: Table S2. Positive ion total lipidomics dataset for zebrafish NRASG12D-positive EGFP-expressing tumors (n = 6) and NRASG12D-positive Dgat1a overexpressing tumors (n = 6), related to Figure 4

Paper: PMC9638004
